Paper: PMC7815056
Source: Rummagene, which extracts columns of genes from supplementary tables. Genes are given as human symbols even where the study used another organism, and not in the table's order.

Column: pai-5-291.nxml--GeneName
Caption: Supplementary Table 2BTBD9;BTBD9;BTBD9SH3GL1MGRN1;MGRN1;MGRN1;MGRN1SEPT9;SEPT9;SEPT9;SEPT9TFDP1;TFDP1TSNARE1TOM1L2;TOM1L2ELANECD300AATL1;ATL1;ATL1ARHGEF10SH3RF3COL6A3;COL6A3;COL6A3RFX2;RFX2COBRA1HTR2A;HTR2AFHAD1C7orf50;C7orf50;C7orf50KCNQ1A2BP1;A2BP1;A2BP1;A2BP1;A2BP1;A2BP1SETD3;SETD3KCNAB2;KCNAB2MCCC1ZCCHC5CNOT2CLDN12EEF1D;EEF1D;EEF1D;EEF1D;EEF1D;EEF1D;EEF1DMCF2L;MCF2LMYCN;MYCNOSDDAH2PDZD4FIGNRBMS1;RBMS1CPT1A;CPT1ACAMTA1FUZSCOC;SCOC;SCOC;SCOC;SCOCJRKL;JRKL;CCDC82RARA;RARAGNG7TSPAN18CBFA2T3;CBFA2T3ZDHHC19PLEKHA6ARSB;ARSB;ARSBCOL5A3PLXNB3;PLXNB3;PLXNB3;PLXNB3C22orf36;GGT1LHFPL2ADAMTS2;ADAMTS2ZADH2PLEKHH3OGFRRIPK4CTPSKIAA0513ARHGAP22ITGAE;GSG2KIAA1199;MIR549C14orf145;C14orf145CHKA;CHKA
Genes (31): ARHGAP22 ELANE MCCC1 PLEKHA6 PDZD4 RTL3 CD300A SH3RF3 CNOT2 PTGR3 CTPS1 COL5A3 FHAD1 CAMTA1 GNG7 ARHGEF10 NELFB ZDHHC19 OGFR FUZ PLEKHH3 KIAA0513 CLDN12 TSNARE1 FIGN KCNQ1 SH3GL1 RIPK4 DDAH2 TSPAN18 LHFPL2
